Paper: PMC10040851
Source: Rummagene, which extracts columns of genes from supplementary tables. Genes are given as human symbols even where the study used another organism, and not in the table's order.

Column: fgene-14-1105673.nxml--ID
Caption: Raw single-cell count matrices were collected from publicly available sources (**Tables 1**)  Characteristics of selected data from COVID-19 patients from Wilk et alC1C2C3C4C5C6C7
Genes (6): C2, C3, C4A, C5, C6, C7
